Gene lists read by software from the paper's tables and supplementary files (Rummagene). Names were converted to human gene symbols, whatever the organism studied; row order is not kept.

Genes (35): RPS2, RPL23A, RPL27A, EIF4G1, AP1G1, PARP16, PTCD3, RPLP2, HSPA8, DKC1, RABGGTB, RPL13A, RPL12, RPL13, CNOT1, PPP1R8, EEF2, IPO7, FOCAD, CEP295, ANKRD27, SLC25A3, NUCLEOLIN, RACK1, ATP6V0E1, NOP56, TPT1, RPL4, RPSA, ATP5F1B, RPL7A, TAF1D, MATR3, RPL21, GTF2A1
Column: 8284576.f1.xlsx-DE_snoRNA-Unnamed_12
Caption: The 107 differentially expressed snoRNAs in colorectal cancer tissues compared to normal tissues  Click here for additional data file

Paper: PMC7559222
